Paper: PMC8989220
Source: Rummagene, which extracts columns of genes from supplementary tables. Genes are given as human symbols even where the study used another organism, and not in the table's order.

Column: pone.0266124.s003.docx-0-HubGs_Symbols
Caption: (Fig 3 and **S3 Table**)  The list of Hub-DEGs (HubGs) which are selected from protein-protein interaction (PPI) analysis according to topological measure degree (>10) in STRING database.(DOCX)  Click here for additional data file
Genes (11): ETS1 GSK3B TXN CCT2 ATM SIRT1 MED17 PRKACB RIPK1 SMAD4 BIRC3

Column: pone.0266124.s004.docx-2-TFs
Caption: **S4 Table**  List of key chemicals, TFs and miRNAs those are interacted with DEGs and HubGs of SARS-CoV-1.(DOCX)  Click here for additional data file
Genes (6): FOXL1 SRF YY1 FOXC1 TP53 GATA2
